Source: Rummagene, which extracts columns of genes from supplementary tables. Genes are given as human symbols even where the study used another organism, and not in the table's order.

Genes (40): LAIR1 CD200R1 TNFRSF9 CD244 CD160 TNFRSF14 CD274 TNFRSF8 CD40LG TMIGD2 HAVCR2 PDCD1LG2 CD48 TNFSF18 CD70 PDCD1 CD200 TIGIT LGALS9 LAG3 ICOSLG CD80 TNFSF9 IDO2 NRP1 BTLA TNFSF4 VTCN1 CD86 KIR3DL1 CD40 ICOS CD27 TNFSF14 TNFRSF4 CD44 CTLA4 TNFRSF25 CD28 IDO1
Column: mmc2.docx-0-Gene

Genes (19): ST3GAL2 ST8SIA3 ST3GAL4 ST3GAL3 ST3GAL6 ST6GAL2 ST6GALNAC6 ST6GALNAC1 ST6GAL1 ST8SIA6 ST3GAL1 ST6GALNAC5 ST8SIA2 ST6GALNAC4 ST6GALNAC3 ST6GALNAC2 ST8SIA1 ST8SIA4 ST8SIA5
Column: mmc3.docx-0-ID; mmc3.docx-1-ID; mmc3.docx-2-ID; mmc3.docx-3-ID; mmc3.docx-4-ID; and 30 more

Paper: PMC12771336
